Paper: PMC8027881
Gene lists read by software from the paper's tables and supplementary files (Rummagene). Names were converted to human gene symbols, whatever the organism studied; row order is not kept.

Column: 41598_2021_Article_87155.nxml--Immuno-oncology_panel
Caption: One hundred and eighty-four human proteins associated with immuno-oncology and oncology were evaluated (Table **2**)  Olink protein panelsIFN-γ-R1IL6HK11KLK13HK14HK8LYPD3MIAMSLNMETAP2MIC-A/BMKMAD H5MUC-16PVRL4PPYPODXLEGFSCAMP3SEZ6LSPARCSCFSYND1TCL1ALY9TGFR-2TFPI-2TRAILCXCL17VIM
Genes (29): CCL23 CD244 ADGRG1 NCR1 ARG1 CD40 NOS3 CXCL10 CXCL9 CCL7 CCL19 CCL20 CCL3 CXCL5 CCL4 CCL13 PGF CXCL11 ADA ANGPT2 TEK CCL17 CXCL1 CXCL13 CD70 ANGPT1 CD83 KLRD1 CA9

Column: 41598_2021_Article_87155.nxml--Oncology_panel_II
Genes (23): TNFRSF21 HMOX1 GZMH TNFRSF4 TNFRSF12A TNFSF12 CD40LG HGF TNFSF14 TNF CX3CL1 IL12RB1 FGF2 IL13 GZMA TNFRSF9 IL10 ICOSLG TNFSF10 FASLG CD28 GZMB IL15

Column: 41598_2021_Article_87155.nxml--Unnamed_2
Genes (26): CSF1 CCL2 IL18 IL7 CD8A IL6 LAMP3 LAG3 CRTAM CD4 CXCL12 CCL8 CD274 IL4 EGF MMP7 KIR3DL1 MMP12 CD5 PTN PDCD1LG2 PDCD1 IL5 DCN CD27 IL2

Column: 41598_2021_Article_87155.nxml--Unnamed_3
Genes (27): CD70 ERBB4 CD27 CPE CDKN1A ANXA1 CEACAM1 CTSV CD48 S100A4 RET CRNN AREG ERBB3 CD207 ERBB2 WIF1 CA9 S100A11 CCN1 TXLNA CXCL13 XPNPEP2 RSPO3 WFDC2 CD160 DLL1

Column: 41598_2021_Article_87155.nxml--Unnamed_4
Genes (25): GPC1 TNFRSF19 HGF EPHA2 LYN FLT4 ITGB5 FGFBP1 ITGAV FASLG ESM1 TNFRSF6B GZMH GZMB ICOSLG IGF1R TNFRSF4 FCRLB TNFSF13 GPNMB ABL1 TLR3 FADD FURIN ADAM8

Column: 41598_2021_Article_87155.nxml--Unnamed_5
Genes (22): KLK13 PPY NECTIN4 IL6 LY9 TCL1A MIA LYPD3 MSLN TFPI2 TNFSF10 KITLG SDC1 TGFBR2 METAP2 EGF SEZ6L VIM CXCL17 PODXL SCAMP3 SPARC
